Paper: PMC3680374
Source: Rummagene, which extracts columns of genes from supplementary tables. Genes are given as human symbols even where the study used another organism, and not in the table's order.

Column: v1.xml-TABLE_1-Gene_Symbol
Genes (17): CORIN TMPRSS9 TMPRSS7 TMPRSS11E PRSS8 TMPRSS4 TMPRSS5 HPN TMPRSS6 ST14 TMPRSS11D TMPRSS13 TPSG1 TMPRSS2 TMPRSS15 TMPRSS11A PRSS21
